Paper: PMC4828199
Gene lists read by software from the paper's tables and supplementary files (Rummagene). Names were converted to human gene symbols, whatever the organism studied; row order is not kept.

Column: v2.xml-Table_1-Marker_Key
Genes (7): ATP5PF, F10, F11, F2, F3, F5, F7
